Paper: PMC8261504 (part 65 of 183)
Source: Rummagene, which extracts columns of genes from supplementary tables. Genes are given as human symbols even where the study used another organism, and not in the table's order.

Column: ADVS-8-2101458-s013.xlsx-S_Table_8_3_GSE21032-Unnamed_178
Caption: Supporting Table 8.3  Click here for additional data file
Genes (491): ABCB7, ACAD8, ACOT8, ACSM3, ADAMTS3, ADGRG3, ADGRL2, ADGRL4, ADM, AGPAT2, AHR, AIFM3, ALCAM, ALDH6A1, AMPD3, ANGPT1, ANLN, ANPEP, AOAH, AP1G2, AP3S1, ARHGAP1, ARID4A, ARL6IP1, ARRB1, ASPM, ATG12, ATG4D, ATP6V0C, AURKB, AXL, BAIAP2, BAIAP3, BAX, BCL11A, BCOR, BHLHE41, BICC1, BIK, BIRC3, BMAL2, BMPR1A, BORA, BPTF, C16orf90, C3, CA11, CAB39, CAD, CALCR, CALM3, CALR, CAPN11, CAPZA2, CARD19, CCDC81, CCL3, CCNB1, CCNC, CD46, CD63, CD70, CDC50A, CDC50B, CDCA2, CDCA3, CDKN2B, CDYL, CEBPA, CEBPE, CEBPG, CENPT, CEP170, CEP83, CHAF1B, CHCHD1, CHGB, CHMP7, CHN1, CHRDL1, CKS1B, CLDN4, CLEC7A, CLNS1A, CLP1, CLU, CNGB1, CNNM3, CNTNAP2, COL27A1, COL2A1, COL4A1, COL6A3, COPB1, COQ8A, CPEB4, CRHBP, CSF2, CSNK1E, CSPG4, CSTA, CTSD, CUL7, CXCL3, CXCR1, CYP11B1, CYP1A1, CYP51A1, DAD1, DCDC2, DCLK1, DCP2, DCXR, DDX21, DDX28, DEGS1, DEGS2, DHCR7, DKK1, DLC1, DNAJC10, DNAJC16, DNAJC6, DNER, DPM2, DSEL, DSG2, DUSP6, ECT2, EDEM1, EDN2, EFCAB14, EHHADH, EIF3C, EIF3G, EMP1, ENDOV, ENTPD1, ENTPD6, EPS15L1, ERAL1, ERBB2, ERCC3, ERCC5, ETV4, F10, F11R, FAM107B, FAM13A, FAM209A, FCGR2C, FER, FGF18, FIRRM, FLVCR1, FOSL2, FOXD2, FUNDC2, FZD9, GALC, GALK1, GALK2, GALNT3, GATA2, GATA3, GBA1, GCA, GET1, GLCCI1, GLRB, GLT8D1, GLT8D2, GLTP, GLYR1, GMNN, GNE, GNPDA1, GPATCH8, GPR21, GPR65, GRK6, GULP1, GUSB, H3C11, HAS2, HERPUD1, HEXIM1, HEY1, HLA-DPA1, HMGCR, HOXC9, HSD17B1, HSPA9, HSPD1, HSPE1, HTR1A, ICA1L, IFI27, IFITM1, IFNA6, IFNE, IFNGR1, IFT25, IGFBP2, IL13RA2, IL27RA, IL2RG, IL6, IQCB1, IRAK1, IRF6, IRS2, ISLR, ISOC2, IVL, JARID2, JPH3, KAT2A, KCNA4, KCNA6, KDM2A, KHDRBS1, KIAA0513, KIF14, KIF1B, KIF5B, KIFC1, KITLG, KLF5, KRTAP21-1, KXD1, LAMB2, LGALS2, LIN7A, LIPA, LMAN1, LMNA, LMNB2, LPP, LRP5, LSG1, LUC7L3, MAB21L1, MAFB, MAFF, MAFK, MALSU1, MANBAL, MAP1B, MAP3K5, MAPK12, MAPK8IP1, MASP1, MBOAT1, MCM4, ME3, MEF2C, MFAP3, MLLT1, MMACHC, MMP1, MMUT, MOCS2, MRPL2, MRPL47, MRPS27, MRPS31, MRPS35, MTA3, MXD3, MXRA7, MYLIP, MYNN, MYO6, MYPOP, N4BP2L1, NADSYN1, NBR1, NCAPD3, NDUFA8, NDUFS5, NEDD4L, NEFL, NEUROD1, NFATC2, NFATC3, NFIL3, NINJ1, NKX2-1, NKX2-5, NNMT, NOC3L, NOL4L, NOMO1, NOP56, NPAS2, NR0B1, NSD1, NTSR1, NUP42, NUP43, OGN, OPRD1, OR14K1, OR8A1, OSBP, OSBPL8, OSER1, P4HA1, PAPOLA, PAPPA2, PARP4, PASK, PCK1, PDE4A, PDGFA, PELI3, PEX7, PF4, PFKP, PFN1, PGAP6, PHF20L1, PHYH, PIK3R5, PIM1, PLA2G4C, PLBD1, PLCB1, PLEKHG2, PLP2, POLE2, POLR3GL, POMP, PPIF, PRELID3B, PRICKLE3, PRIM1, PRKAR2A, PRKD2, PRMT1, PRMT5, PROM1, PRPF19, PSD3, PSMB5, PSMD6, PTCD2, PTP4A3, PTPN1, PTTG1IP, PUS7L, PZP, QDPR, RAB11FIP1, RAB36, RAB3C, RAB5B, RACGAP1, RAP1GAP2, RBM28, RELL1, REST, RFC4, RGPD5, RGS2, RHBDF1, RHPN2, RIBC1, RLIG1, RNF103, RNF138, ROCK1, RP2, RPL24, RPL31, RPS27A, RPS3, RPS6KL1, RSAD2, RTN1, RUVBL1, RWDD4, S100A10, S100A11, SAR1A, SCARB1, SCHIP1, SCIN, SCN1B, SF1, SFTPC, SGCB, SH3BP5, SH3GLB2, SHANK2, SHOX2, SIRT5, SLAMF1, SLC12A1, SLC12A2, SLC12A7, SLC16A2, SLC16A6, SLC20A1, SLC25A13, SLC28A2, SLC30A3, SLC31A1, SLC35F6, SLC38A1, SLC39A6, SLC48A1, SLC5A5, SLC7A1, SLC7A5, SMC1A, SMC2, SMOX, SNAI2, SNX24, SPON1, SPP2, SRP19, SRPX, SRSF8, SRSF9, SSPN, SSR3, SSTR3, ST8SIA1, TACR1, TAP1, TAT, TBC1D2, TBX21, TDRKH, TFB2M, TFPI, THPO, TIAM1, TIMCC, TIMM17A, TIMM23B, TLR4, TMEM26, TMT1B, TNFRSF10B, TNFSF10, TOLLIP, TRA2A, TRAP1, TRIM9, TRIT1, TRMT1, TSPAN17, TSPYL1, TTF1, TUBA1A, TUBB2B, TYMP, UBA2, UBA5, UBA52, UBE2D2, UBE3A, UNG, UQCRQ, USP2, USPL1, VAMP4, WRAP53, WWTR1, XPO1, YBX3, YRDC, ZBTB32, ZBTB7B, ZDHHC7, ZFP36L2, ZMIZ2, ZNF263, ZNF287, ZNF467, ZNF584, ZNF662, ZNF7, ZNF792, ZNHIT2, ZW10, ZYG11B

Column: ADVS-8-2101458-s013.xlsx-S_Table_8_3_GSE21032-Unnamed_179
Caption: Supporting Table 8.3  Click here for additional data file
Genes (485): ABCB9, ABCD1, ABCE1, ABCG1, ABHD14A, ACADVL, ACER1, ACP3, ACSL1, ADAM12, ADAM20, ADAMTS14, ADD3, ADGRG6, ADSL, AGAP3, AGFG1, AGPAT1, AKAP1, AKAP13, AMIGO2, ANGEL2, ANXA5, AP3B1, AP4B1, APEX1, APOBEC3B, APOE, AQP4, ARHGDIA, ARID4B, ARL10, ARPC1B, ASB9, ASCL2, ASPSCR1, ATP1A1, ATP1B4, ATP6V1B1, AURKA, AZI2, BAX, BAZ2B, BBS4, BCL6, BEX3, BGN, BNC1, BRD3, C1orf74, C3AR1, CA12, CAPZA1, CAV1, CAVIN1, CCL18, CCN2, CCNA2, CCNB1IP1, CCNG1, CCNJL, CCT6A, CD40, CD74, CD99, CDC6, CDC7, CDH8, CDK1, CDKN2A, CDKN2D, CDS2, CENPN, CEP68, CFH, CHAC1, CHD8, CHD9, CHEK1, CKAP2, CLCF1, COL4A1, COPS7A, COPZ2, COX6B2, CREBBP, CRHBP, CXCL2, CYB5A, CYP2A6, CYP2B6, DCLRE1B, DDX1, DDX18, DHX36, DKC1, DOK7, DPAGT1, DPYSL4, DRD5, DSE, DSG2, DYNC1LI2, DYNC2I1, EBI3, ECI2, ECT2, EDRF1, EEF1A2, EGFLAM, EIF3H, EIF4A1, EIF4E, ELMO1, ELOVL5, EML4, ENDOD1, EPB42, EPHA1, EPHA4, EPS8L1, ERCC5, ERG28, ERGIC1, ERO1A, ERP44, EXD3, EYA2, FAH, FCGR2A, FCGR3B, FGF12, FGG, FLAD1, FOXA3, FOXI1, FOXM1, FRMD6, FXR1, GAB2, GATM, GBA1, GBP1, GCK, GDF3, GIGYF2, GJB3, GNA12, GOT2, GPR173, GPR39, GPR75, GPRIN3, GRB2, GRHL1, GRIP2, GRN, GSDME, GTF2E2, GXYLT2, GYPC, H2AC8, H3C8, H4C5, HAUS2, HAUS6, HECW1, HES1, HIF1A, HIGD1A, HILPDA, HK2, HLA-A, HLA-C, HLA-DPB1, HLA-DQA2, HMGCS1, HNRNPD, HOXD1, HPS1, HSD11B2, HSD17B3, HSPA2, HSPA4, HSPH1, HTR1B, IFITM1, IFNA7, IFNG, IFT88, IGDCC4, IGF2R, IGFBP4, IKBKE, IL2, IL9, IQGAP1, ITGB1, ITM2A, ITM2C, ITSN1, JARID2, KANK3, KCNS3, KCTD15, KHK, KLF3, KLF5, KYAT1, KYAT3, KYNU, LACTB, LAMC2, LAMTOR3, LDHAL6A, LGALS8, LIG1, LIMCH1, LRRC32, LSS, LUM, LYPD6, LYRM2, M6PR, MACROD1, MAP1LC3A, MAPK8IP3, MAPRE2, MATK, MDM4, MECOM, MEF2D, MEST, MFGE8, MFN2, MGLL, MGST3, MKNK2, MKRN1, MLLT11, MLPH, MMP14, MMP7, MORF4L2, MRPL46, MSH6, MSL3, MTM1, MTUS1, MUC1, MX1, MYC, MYDGF, MYEF2, MYL3, MYO15B, MYO1A, NADK, NCDN, NCK1, NDEL1, NDUFAB1, NDUFB9, NDUFC1, NDUFS3, NDUFS4, NEFL, NENF, NEO1, NETO2, NFIX, NHERF1, NIN, NMD3, NR1I3, NR3C1, NR4A3, NSD3, NUF2, NUP153, OLA1, OPRD1, OR2W3, OR4K15, OR51L1, P2RX3, P4HA2, PABPC1, PACSIN2, PAFAH1B3, PAH, PAICS, PALLD, PAM, PAPSS1, PAPSS2, PAX9, PCCA, PCDHA10, PCK2, PCNA, PCOLCE2, PCSK5, PDE1C, PDE3A, PDPK1, PELI2, PGAM1, PHKA2, PHKG1, PIGB, PIK3R1, PIK3R3, PIM1, PLIN2, PLOD2, PLPP1, PNKD, PNMT, POGZ, POLG, POLRMT, PRKCH, PROZ, PSMB6, PTPN11, PTX3, PWP1, PXN, PYCR3, PYHIN1, QDPR, QPRT, QRSL1, RAB11FIP4, RAB6A, RABEP1, RACGAP1, RAD23B, RASGRP1, RBM38, RBP1, RELA, RGL1, RGS10, RGS20, RGS8, RHAG, RHOF, RLIG1, RPL12, RPL13A, RPL23, RPL26, RPL36A, RPS3A, RPS6KA5, RRAS, RRP9, RUNX1, RYR2, SACK1D, SAMD9, SCIN, SCN11A, SCN2A, SDHA, SECTM1, SERTAD3, SETD7, SFTPD, SGK2, SH2B3, SHISA2, SHMT1, SHMT2, SIGIRR, SIGLEC6, SLAMF9, SLC12A2, SLC1A3, SLC23A1, SLC25A1, SLC30A3, SLC36A2, SLC38A9, SLC39A5, SLC9A6, SLCO4C1, SLIT2, SMG7, SMPD2, SNX10, SNX19, SORT1, SOX4, SPAG4, SPAG8, SPARC, SPDL1, SPON2, SPSB1, SPTLC2, SREBF1, SRP54, SRPX, SRSF1, SSH3, SSTR4, ST8SIA4, STK4, STK40, STRIP2, SUCLA2, SUMO1, TAC1, TACR3, TANC2, TBC1D2, TBC1D9, TBCEL, TCOF1, TDRD9, TDRKH, TEAD4, TEF, TELO2, TGFA, TGIF1, TIMM8B, TIMP1, TJP3, TMEM18, TMEM184C, TMEM237, TMEM63A, TMEM71, TNFAIP8, TNPO1, TOMM40, TOP2B, TOPBP1, TPBG, TRAF5, TRAPPC12, TRIM21, TSPAN1, TSPAN11, TUBGCP3, UBE2D3, UBE2Q2, UBE2T, USP18, USP54, VASP, VCAM1, WDR86, WNT10B, WRN, WT1, WWC1, WWC3, XAF1, XBP1, XPR1, XRCC4, YPEL4, YWHAZ, ZBP1, ZBTB33, ZBTB35, ZFAND6, ZFR2, ZIC2, ZKSCAN1, ZNF142, ZNF185, ZNF248, ZNF281, ZNF304, ZNF350, ZNF354A, ZNF593, ZNF780B, ZWILCH

Column: ADVS-8-2101458-s013.xlsx-S_Table_8_3_GSE21032-Unnamed_180
Caption: Supporting Table 8.3  Click here for additional data file
Genes (481): ABCA13, ABCA3, ABCA6, ABI1, ACAN, ACLY, ACSL3, ADAMTS16, AEN, AFF3, AKR1A1, AKR1C2, ALDH5A1, ALDH6A1, ALDOB, AMBP, AMPD3, ANKRD40, ANP32A, ANP32B, AOX1, APOBEC3A, AQP1, ARHGAP15, ARHGEF7, ARL2, ARL4A, ARL4C, ASPM, ASXL2, ATF4, ATP13A3, ATP6V1C2, ATRNL1, AURKA, B3GNT5, B4GALT6, B9D1, BCAM, BCKDHB, BCL11A, BCL2, BPIFB1, BTG2, BTNL9, BZW1, C18orf54, C6orf58, CAB39, CADM1, CALU, CAMK4, CANT1, CARNMT1, CBS, CCL28, CCR2, CCRL2, CD14, CD37, CD3G, CD44, CDC20, CDC45, CDCA8, CDR2L, CEACAM1, CEBPA, CFAP263, CFD, CFDP1, CHST15, CIRSR, CKB, CLCN4, CLDN3, CLSTN2, CNOT9, COL12A1, COL5A1, COL6A2, CPE, CPSF2, CRACR2B, CRHBP, CRISP2, CRY2, CRYBB1, CRYBG2, CSN2, CSNK1E, CSNK2A1, CSRNP2, CTBS, CTPS1, CXCL3, CXCR6, DDA1, DDIT3, DDR1, DDR2, DDX11, DDX23, DDX52, DEF8, DGKE, DHFR, DIAPH3, DIP2A, DIPK2A, DKK1, DLK1, DMKN, DNAJC1, DNAJC2, DNMT3B, DOCK2, DPEP1, DUS2, DUSP6, DUSP8, DZIP3, EBF3, EHD1, EIF1AX, EIF3I, EIF4E, EIF5B, ELF1, ELOVL5, EMB, EMX2, ENO1, ENOPH1, ENTPD1, EPHA4, ERBB2, ERP29, ETS2, ETV4, EVI5, F2R, FAM110A, FAM221A, FDFT1, FGFR3, FHL2, FIGNL1, FILIP1L, FKBP4, FLT1, FOLR3, FOS, FOXA1, FOXF1, FPR3, FREM1, FRK, G6PD, GALC, GALNT1, GART, GATD3, GBP2, GCLM, GCN1, GDA, GINS1, GIPC1, GJB2, GLS, GMCL1, GNA12, GOSR1, GOT1, GPC3, GPT2, GRPEL1, GUSB, H2AZ1, H2BC9, H3C12, HACD3, HADH, HAX1, HBB, HCFC1R1, HEXIM1, HFE, HGH1, HGSNAT, HHATL, HLA-DQA1, HMX3, HNRNPA1, HNRNPH3, HNRNPLL, HOOK1, HOXA10, HSCB, HSD17B10, HSD17B4, HSPA4L, HTR1D, ID1, IFI30, IFNA8, IFNK, IGF2BP3, IL6ST, IMPA2, IRS1, ISG20, ITPR3, KAT6A, KIF15, KIFC1, KLF10, KRT10, KRT18, LAMA1, LCK, LDOC1, LFNG, LGALS2, LGR5, LIMK1, LMF2, LRIG1, LY6E, LY86, MAD2L1, MAGEA3, MAGED1, MAGEL2, MAGIX, MAN2A2, MAOA, MAP1B, MAP3K6, MATR3, MBNL2, MCFD2, MCL1, MCM2, MCM4, MET, MGAT4A, MINAR1, MIPEP, MMP9, MRPS23, MS4A7, MT1E, MTHFD1L, MTHFD2, MTREX, MXD4, NAA16, NAB1, NANOS1, NAT2, NCEH1, NELL2, NEUROD1, NFKB1, NFKBIA, NGB, NMT1, NNT, NOXA1, NR4A1, NSF, NTN1, NUDT4, OBP2A, ODC1, OGT, OPRK1, OR2T3, OR4K5, OR5AS1, P2RX4, PABPN1, PARP10, PARP14, PARPBP, PBX1, PBX3, PCDHA3, PCMT1, PCSK6, PDE4B, PDLIM7, PDZK1, PEBP1, PELI1, PER2, PGAP3, PHACTR4, PHTF2, PICALM, PIERCE1, PJA1, PKD2, PLA2G7, PLAAT4, PLCB4, PLCH1, PLD3, PLEK2, PLK2, PLPP2, PLSCR4, PLTP, PMM2, POLA2, POLE2, POMP, PPARG, PPM1B, PPP1CC, PPP1R3B, PPP2R3C, PPP6C, PRC1, PRCP, PRELID2, PRMT5, PRR5, PRTN3, PSD, PSMA1, PSMA2, PSMB7, PSMD14, PSMD5, PTPN2, PXDN, RAB6B, RAI14, RBL1, RBM12B, RCHY1, RFX5, RGN, RGS3, RIT1, RLN1, RMDN3, RMND5B, RNASE3, RNF34, RNF39, RPL14, RPL27, RPL38, RPL41, RPS4X, RRP15, RUNX3, RUVBL1, S100A4, SARAF, SCCPDH, SCD, SCN2B, SCRIB, SEC14L2, SECTM1, SERPINA1, SFXN1, SGSM1, SH3BGRL3, SHMT1, SIAH2, SKIC3, SKP2, SLAMF1, SLAMF8, SLC12A2, SLC12A4, SLC15A2, SLC25A12, SLC35A4, SLC38A11, SLC39A7, SLC39A8, SLC4A4, SLC6A8, SLC7A1, SLC7A10, SMG9, SNAP23, SOBP, SOS1, SPAG9, SPARC, SREK1IP1, SRI, SRP68, SRPX2, SRRM2, SSTR5, STK36, STOML2, SUPT5H, SYNM, SYP, TAC1, TAF10, TAP1, TAX1BP3, TBXA2R, TCF12, TCF7L2, TDO2, TDRD9, TECTA, TEX30, TFPI, TFPI2, TGFBI, THG1L, TICAM1, TIMCC, TIMELESS, TK1, TLE4, TLN1, TM9SF2, TMED2, TMEM109, TMEM156, TMEM80, TMEM97, TMSB10, TOM1L1, TOMM5, TP53I13, TP53INP1, TPBG, TRAF2, TRH, TRIM29, TRIM35, TRIP13, TSPO, TSR1, TTC23L, TUBA1B, TUBB2B, TUBGCP2, TXNIP, TXNRD1, TXNRD3, TYMS, USP14, USP8, VAPB, VCAN, VCL, VPS28, VPS29, VPS36, VPS45, VWA3A, WDHD1, WT1, XRCC5, YPEL4, ZBTB35, ZBTB7A, ZDHHC4, ZFP64, ZNF267, ZNF438, ZNF490, ZNF521, ZNF706, ZNF770

Column: ADVS-8-2101458-s013.xlsx-S_Table_8_3_GSE21032-Unnamed_181
Caption: Supporting Table 8.3  Click here for additional data file
Genes (491): ABCB1, ABCF1, ABHD10, ABHD2, ACAD11, ACADL, ACAT1, ACOT7, ACSM3, ADAM10, ADCY3, ADGRL4, ADORA1, AEBP2, AHR, AKAP8, AKTIP, ALDH3A2, ALS2, ANKRD10, ANKRD37, AP4B1, AP5S1, AQP2, AQP5, AQP6, ARF4, ARFGEF2, ARHGAP32, ARL4A, ARL8B, ARX, ASGR1, ATF2, ATIC, ATP1B1, ATP5IF1, ATP6V0B, ATXN1, BAG3, BAK1, BAZ1A, BCL6, BCL7A, BCL9, BMP2K, BRCC3, BSG, BUB1, C3, C5AR1, CAAP1, CACNA1A, CAMK2A, CBX1, CCKAR, CCL1, CCN2, CCNA1, CCND1, CD1D, CD300A, CD40LG, CDC20, CDC25C, CDK2, CDKN1A, CEBPG, CEP250, CERS2, CHD9, CHEK2, CHST12, CILP, CLCN1, CLCN3, CLDN6, CLSPN, CLTB, CLU, CMC4, COX4I1, COX7B2, CPA1, CREB1, CREG2, CRIM1, CRYGD, CSNK1A1, CSNK2B, CST1, CTNND2, CTSV, CTTN, CUL5, CXCL3, CXCR4, CYP21A2, DAP, DAPK1, DCAF11, DCAF7, DCLRE1C, DCXR, DDX27, DGKD, DGKG, DHODH, DIPK1B, DIS3L2, DKC1, DLG4, DNAJB4, DOCK2, DOK5, DPH5, DPY19L4, DUSP12, DUSP2, DUSP26, DUSP6, E2F3, E2F8, ECI1, EEFSEC, EFNA1, EGR3, EIF3J, ELAC1, ELOC, ELOVL6, EPB41L4B, ETFA, F2RL1, FA2H, FADD, FAM162A, FAM216A, FAM86B1, FAS, FBRSL1, FBXO45, FCGR2B, FCN1, FLI1, FMO5, FNBP4, FOXN4, FRS3, FUT1, FUT4, FZD1, FZD10, GALC, GAREM1, GEMIN2, GFI1, GFM1, GGACT, GID8, GLO1, GMDS, GMPS, GPR107, GPR149, GPSM1, GSTM4, GTPBP2, GYG1, H1-10, H2AJ, H3C10, HBEGF, HDAC2, HDC, HDLBP, HELZ2, HES1, HGF, HIPK2, HIVEP2, HK3, HLA-DPB1, HLA-DQA2, HMBS, HOXA13, HPRT1, HSPA8, HSPBAP1, HTR1E, ICAM1, ID1, IFNA10, IFNGR2, IFNW1, IGFBP4, IKBKE, IL18BP, IL2RB, IL2RG, IL7R, INSL4, IQCE, IRF1, IRX3, ITGA2, ITGB1, ITGB5, ITSN1, KAT6A, KCNK4, KCNV2, KCTD12, KCTD17, KHNYN, KIF22, KIF2A, KLF5, KRT2, KRT6A, LAS1L, LCN2, LGR4, LIAS, LIN7A, LIPT1, LMO2, LPAR4, LPCAT4, LRP5, LRRC58, LTBP2, LYN, MACROH2A1, MAN1C1, MAP4K2, MAST3, MAT2A, MAVS, ME1, MED14, MED30, MIPEP, MITF, MLH1, MLST8, MMP12, MMS22L, MNDA, MOK, MPP4, MRPL52, MRPS12, MRPS27, MSC, MSN, MTRR, MTX3, MUC13, MVP, MXD3, MYF5, MYL9, MYRIP, NCOR2, NDE1, NDUFS2, NEMP1, NFATC4, NHERF1, NHLRC2, NINJ2, NME1, NONO, NPC1, NRN1, NSDHL, NUCKS1, NUDCD1, NUDCD3, NUF2, NUP210, OAS3, OBI1, OCLN, ODC1, OPRL1, OR10R2, OR1B1, OTULINL, P4HB, PABPC4, PAK1, PATZ1, PDLIM7, PF4V1, PFKFB3, PFKFB4, PFN2, PI3, PIGQ, PIK3CG, PIK3R1, PIR, PKHD1L1, PKM, PLA1A, PLAU, PLCL1, PLK1, PLK2, PLK3, PLK4, PLOD2, PLPP1, PLPP3, POLE, POLE2, POLH, POLQ, PPP1R14B, PPP1R27, PPP1R7, PPP2CA, PPP6C, PRADC1, PRELID3B, PRKACB, PRLHR, PRR13, PSAP, PSG11, PSMB5, PSMB8, PSME1, PSME4, PTPN2, PTPN6, PWP1, PXDN, RAB11FIP3, RAB22A, RAB27B, RAB3GAP1, RBBP7, RBM10, RBM25, RBMS1, RBP5, RCC2, REST, RHBDL1, RHOB, RHOG, RING1, RIPOR2, RNF6, ROBO1, RPL10, RPL23, RPL30, RPL35A, RPLP0, RPP25L, RPS16, RPS4Y1, RUMY2, S100A13, SAMD4A, SAMSN1, SASH1, SCN4A, SCNN1A, SEC61A1, SEC61A2, SEMA3F, SERPINF2, SERPING1, SGSH, SHMT1, SHOC1, SLC10A1, SLC12A6, SLC13A1, SLC15A3, SLC15A4, SLC22A5, SLC25A29, SLC25A46, SLC26A9, SLC28A1, SLC36A1, SLC38A7, SLC4A11, SLC68A1, SLC6A14, SLC6A4, SMIM14, SMIM8, SMPDL3B, SMS, SMYD2, SNTB1, SOS2, SP110, SRCAP, SRGN, SRP54, SRP72, SSTR2, ST18, STAT5A, STAT5B, STMN2, STOM, SUFU, SUV39H1, SYTL1, TAF1, TAGLN, TAP2, TBC1D22A, TBC1D24, TBCD, TBXAS1, TCF7L2, TDO2, TEAD4, TEK, TENT5A, TFDP2, TFG, TGFBR1, TGFBR2, THAP4, THBS4, THY1, TIGAR, TIMELESS, TIMM10, TK1, TLCD2, TMC6, TMEM150A, TMEM158, TMEM50B, TMTC4, TP63, TPI1, TPMT, TPSB2, TRAF4, TRH, TRHR, TRIM14, TRIP13, TSPAN12, TSR1, TTPAL, TUBA4A, TUBB3, TUT7, TYMS, UBALD1, UBE2B, UBE3B, UBL3, UCHL1, UFD1, UGT2B17, UQCRC2, USP25, UTP25, UTRN, VBP1, VNN1, WDR18, WNT7B, WT1, XBP1, XRN2, ZBTB10, ZC3H14, ZFAND5, ZNF22, ZNF398, ZNF511, ZNF770, ZNF93, ZPR1, ZSCAN16

Column: ADVS-8-2101458-s013.xlsx-S_Table_8_3_GSE21032-Unnamed_182
Caption: Supporting Table 8.3  Click here for additional data file
Genes (482): ABCB4, ACAD8, ACTN2, ADAM17, ADCY1, AHCYL1, AK1, AKR1A1, AMOT, AMZ1, ANKRD10, ANKRD37, ANKRD6, ANXA4, AOX1, AP1S2, AQP3, AQR, ARFIP2, ARHGEF10, ARHGEF16, ARMCX6, ARSA, ASAP1, ATF7IP, ATP2A2, ATP5F1B, ATP5PF, ATP6V0B, AURKA, BAG1, BAG3, BCKDHA, BCL11A, BIRC2, BMAL2, BRD4, BRD8, BRS3, BST2, C3AR1, C4B, C5, C9orf78, CA5B, CAB39, CADM4, CALCB, CAPN9, CARD10, CBS, CCDC9B, CCNC, CCND1, CCNE2, CCNO, CD163, CD244, CD55, CD93, CDCA7, CDH11, CDK13, CDK2, CDK5R2, CELF2, CEP162, CEP83, CETP, CFAP210, CFHR2, CHST15, CISH, CKB, CKS1B, CLN6, CLTA, CNOT4, COIL, CORIN, CRABP2, CRISP1, CRYAA, CSF2RA, CSNK1G3, CTDSPL, CTRC, CTSC, CUL1, CXCL8, CYBRD1, CYP3A5, DARS2, DBF4, DCPS, DCTD, DDX21, DGAT1, DHFR, DNTTIP2, DOCK10, DOK4, DRC11, DTL, DUSP1, DUSP5, DUSP9, DYNLL2, E2F6, EBNA1BP2, ECE1, EEF2, EFHC1, EGFR, EGR3, EIF1AY, EIF2S2, EIF4A3, EIF4EBP2, ELL2, ELOC, EMCN, ENC1, EVA1A, EXOSC2, EXTL2, F2RL1, FAAP24, FBXL5, FBXO28, FBXO42, FCGBP, FGFR1, FMO2, FOLR1, FOSB, FOXM1, FOXRED1, FPGT, FSCN1, FUT3, FYN, FZD5, G6PC3, GADD45GIP1, GALNT3, GALT, GAN, GAS2L3, GAS7, GATAD2A, GCLM, GDF7, GJB4, GLT8D1, GLYATL1, GPR108, GPR183, GPR20, GRIA3, GRK2, GRK6, GSN, GSTA4, GSTT1, GTF2IRD1, H2BC21, H3C2, HAO1, HILPDA, HK3, HLA-DRB1, HMG20A, HMGA2, HMMR, HMOX2, HNRNPA2B1, HNRNPUL1, HOXB7, HOXC10, HOXD1, HS6ST1, HSPA4, HSPB1, HSPG2, HTR1F, HUS1, IFI35, IFITM3, IFNA14, IFNAR2, IFT122, IGF1, IL13RA1, IL18, IL6R, IQCE, IQGAP2, ISG20, ITGA8, ITGB7, ITPRID2, IVD, KBTBD6, KCNK9, KCTD1, KDELR2, KIF18A, KIF5B, KL, KLK3, KLK6, KRT15, KRT72, KSR1, LAGE3, LAPTM5, LCN2, LDHB, LGALS1, LIF, LILRB2, LILRB4, LIMCH1, LIMK2, LOXL2, LPAR4, LRRC2, LRRC32, LSM2, LTB4R, LUC7L3, MAD1L1, MADD, MAF, MAGEB1, MEIS1, METTL21A, MGST3, MLLT3, MMD, MMP10, MMP14, MMP9, MOSPD3, MPRIP, MRC1, MRC2, MRPS31, MSANTD4, MSMO1, MST1, MTHFS, MTM1, MTRF1L, MTSS1, MTX2, MVB12A, MYBBP1A, MYCL, MYF5, MYOM2, NACAD, NACC2, NANS, NCAPG2, NCK2, NDST4, NDUFAF4, NEMP1, NES, NFIA, NKG7, NKTR, NLRC4, NLRP4, NME5, NMT2, NOAZFP, NOP16, NOP2, NPFF, NPTN, NR1D2, NR4A1, NR4A3, NSUN2, NTAN1, NTRK2, NTRK3, NUP133, NUP37, NUP50, NUP93, OGDH, OPRM1, OR1J1, OR2A4, OR2T29, OR4F15, OR7C2, OTUD1, OTUD4, OTX2, OVOL1, P4HTM, PABPC1, PBK, PCDHA7, PCDHB10, PCMT1, PCNA, PCOLCE2, PDE11A, PDK1, PDK4, PDLIM2, PDLIM4, PEBP1, PEX1, PEX16, PEX26, PFKM, PGK1, PHF19, PHGDH, PLAT, PLCB1, PLEKHB2, PMAIP1, PNP, PPP1R10, PPP2CB, PPP2R2B, PPP5C, PRELP, PRKAB2, PRKCD, PRKCZ, PRMT1, PRPH2, PRPS1, PRSS33, PRXL2B, PSG5, PSMA1, PSMB9, PSMD11, PSMG3, PSMG4, PTGES, PTPN6, PXDN, PYROXD1, QPCTL, RAB11FIP1, RAB3D, RAB9A, RAC2, RAMP3, RAP2A, RCOR2, RDH11, RELB, RFT1, RFX5, RHOF, RING1, ROBO4, RPL11, RPL27A, RPL28, RPL30, RPL35, RPS5, RRM2, RUNX2, S100A11, S100A14, S100A4, S100A7, SALL4, SARDH, SCAMP2, SCEL, SCN5A, SDCBP, SDHA, SDSL, SEC23B, SEMA3F, SERPINB1, SERPINE2, SERPING1, SETBP1, SIRT3, SLC14A1, SLC19A2, SLC22A4, SLC24A2, SLC26A3, SLC2A2, SLC30A10, SLC35H1, SLC38A1, SLC7A7, SLC9A4, SLCO2A1, SLCO3A1, SMAD7, SMPDL3A, SNRPN, SOCS6, SPHK1, SPON2, SRC, SREK1, SRGAP1, SRM, SRPRA, STAT5A, STIL, STK39, STUB1, SYNDIG1, SYNPO, TANGO6, TAP2, TBCB, TERT, TFPI, TGOLN2, THOC1, TIGD1, TIMM13, TLR1, TMED7, TMEM106C, TMEM127, TMEM41B, TMEM64, TMSB4X, TNFRSF11B, TOMM20, TP53, TPI1, TPM4, TREH, TRHR, TRIB3, TRIM59, TRIM69, TRIM8, TSPYL4, TTC14, U2SURP, UBA52, UBE2B, UBE2D3, UBXN2A, UBXN4, UCKL1, UQCRFS1, VASP, VCAM1, VDAC1, VPS13C, WDR76, WFDC2, XIRP1, XPO5, YEATS4, ZDHHC17, ZFAND6, ZHX2, ZNF185, ZNF248, ZNF624, ZNF692, ZNF785, ZNF827, ZNRD2

Column: ADVS-8-2101458-s013.xlsx-S_Table_8_3_GSE21032-Unnamed_183
Caption: Supporting Table 8.3  Click here for additional data file
Genes (475): AAMP, ABCB1, ABCC4, ABCF2, ABCG5, ACTL6A, ADAMTS15, ADM, AFAP1, AGR2, AHI1, AHNAK, AIF1, AKT3, ALDH5A1, ALX1, AMPD3, ANTXR2, APEH, APEX1, APOA1, APOE, APTX, AQP4, AQP5, ARHGAP18, ARHGAP19, ARHGEF15, ARL4A, ARSB, ASAP1, ASNS, ATP6V0D1, BAG6, BAIAP2, BARX2, BGN, BMPR1A, BPHL, BPTF, BRAF, BRCA1, BTBD1, C18orf32, C1R, C2CD5, C5, C5AR1, CA5A, CAMK2B, CASP3, CCDC149, CCDC47, CCK, CCL2, CCM2L, CCN1, CCNB1, CD274, CD34, CD55, CD82, CD96, CDH17, CDIPT, CDK10, CDS2, CELF2, CENPC, CENPQ, CFH, CFL2, CGNL1, CHFR, CLIC4, CLTB, CMAS, CNIH1, COBL, COL18A1, CP, CPT1A, CPVL, CRCP, CRYBA4, CUL4A, CUX1, CYB561, CYP2E1, CYP3A4, CYP4F3, CYP4F8, CYP8B1, CYS1, DAG1, DAPP1, DCAF13, DDIT3, DDX3X, DDX42, DEDD2, DEPTOR, DHCR7, DHRS3, DHRS7, DLG1, DNAJB13, DNAJB4, DNAJC15, DNPEP, DNTTIP1, DOCK1, DRAM1, DTYMK, DUOX1, DUSP22, DUSP9, DYNLT1, EDN1, ELOB, ENC1, ENG, EPHB2, EPN2, EPPK1, ESF1, ESPL1, ESRRB, EXOSC4, F2RL1, F2RL2, FAM234B, FASLG, FBXL5, FBXO11, FBXO32, FGFR1OP2, FHL2, FKBP15, FKTN, FLYWCH1, FNBP1, FOXB1, FOXC2, FOXP4, FRK, FUT2, GABRG3, GALNT7, GCAT, GCNT1, GCNT3, GIMAP4, GINS4, GLYAT, GNL2, GNS, GPR143, GPX3, GRID2, GRK5, GSDME, GSN, GSTA4, GSTO1, GTF2A1L, GTF2H1, GTPBP8, GULP1, H4C1, H6PD, HASPIN, HAVCR2, HCAR3, HDAC5, HIGD2A, HLA-DRB3, HMGA2, HMGB2, HMGCS1, HMOX2, HNF4A, HNMT, HNRNPA1, HNRNPH3, HOXB7, HOXB9, HPCAL1, HSPA2, HSPA5, HTR2A, HTRA1, IFIH1, IFNA16, IGF2, IGF2BP2, IGF2BP3, IGFBP4, IGSF3, IL12RB1, IL13RA1, IMPDH1, IRAG1, ITGAX, KANK1, KANK2, KCNG1, KCNJ4, KCNK1, KCNK2, KCNK6, KCNS1, KCTD2, KIAA0930, KIF23, KLHL21, KMT5A, KRIT1, KRT7, LAMC2, LARS2, LBR, LILRB1, LIPA, LITAF, LNPEP, LRP6, LUC7L3, LYAR, MAD2L1, MAK16, MAP2K1, MAP4K1, MAP7D1, MARCKSL1, MET, METTL24, MFHAS1, MGAT2, MKRN1, MN1, MND1, MNMIP1, MPC1, MTARC1, MTDH, MTR, MTUS2, MYB, MYCN, MYF6, N4BP2L2, NAA38, NAV2, NDC1, NDUFAB1, NDUFB4, NEDD4L, NELFE, NETO2, NFATC2IP, NFKBIZ, NGF, NINJ2, NKAIN3, NLRX1, NONO, NOP2, NPEPPS, NPTX1, NR0B1, NR1H3, NR2E3, NR4A3, NSD3, NUP50, NUP58, NUSAP1, OAZ1, ODR4, OR10G7, OR2L13, OR6V1, OSBPL6, OXA1L, OXT, PARD6B, PBX1, PCBP2, PDCD6, PDE6B, PDPK1, PDZK1, PEDS1, PEG10, PER2, PES1, PGF, PGM1, PGM2L1, PHF8, PHKA1, PHOSPHO1, PIGU, PIK3CA, PIP, PIP4P1, PLA2G2A, PLAU, PLOD2, PMVK, POLE, POLR2J, POP5, PPARD, PPHLN1, PRG4, PRKCD, PRKCQ, PROS1, PRPF19, PSMB10, PSMB5, PSMC3IP, PTEN, PTHLH, PTPRO, PTPRR, PUF60, QDPR, QKI, RAB26, RAB3IP, RAB4A, RANBP6, RARRES1, RASGRP1, RBFOX2, RBM10, REEP5, RFC4, RIF1, RINL, RMDN1, RNF114, RNF128, RNF145, RNF169, RNF7, RO60, RPL14, RPL28, RPL36A, RPS6, RRP7A, RSRC2, RUNX3, S100A4, S100A8, SATB2, SBNO2, SCD, SCLY, SCML1, SCN2B, SCN7A, SCN8A, SCO2, SELENOP, SEPSECS, SERPINA3, SERPINE1, SET, SGMS1, SHCBP1, SIAH3, SIGIRR, SIMC1, SKA3, SLC15A1, SLC16A14, SLC19A1, SLC25A15, SLC25A16, SLC25A5, SLC35F2, SLC38A1, SLC5A6, SLFN12L, SMG7, SMURF2, SNRPC, SNTN, SOX21, SOX4, SPATA33, SPIDR, SPOCK1, SRM, SRPRA, SRRM1, SSR1, STK17B, SUCLA2, SUFU, SUMO1, SUOX, SWAP70, SYNC, TACC3, TAF5L, TAPBP, TBK1, TC2N, TCEAL2, TCERG1, TCF3, TEAD4, TEDC1, TENT5A, TERF2, TFE3, TFF3, TGFB2, TIAM1, TICAM1, TIMM17A, TLE5, TMEM255A, TMEM259, TMEM260, TMEM40, TOMM22, TOP1, TPD52L1, TPM1, TPM3, TPP1, TPRG1, TPRKB, TRAF1, TRIM11, TRIO, TRPC3, TRPV6, TSPAN18, TSPAN33, TSPAN9, TXN2, TXNRD1, UBASH3B, UBE2E3, UBE2QL1, UBE3A, UBR2, UQCRC2, USP5, VEGFB, VIPR1, VPS4B, WARS1, WASF1, WEE1, WFS1, WIZ, YWHAH, ZBTB16, ZC2HC1A, ZC3HAV1, ZEB2, ZMIZ1, ZMYND8, ZNF207, ZNF467, ZNF471

Column: ADVS-8-2101458-s013.xlsx-S_Table_8_3_GSE21032-Unnamed_184
Caption: Supporting Table 8.3  Click here for additional data file
Genes (470): ACTB, ADAMDEC1, ADAR, ADGRF4, AIF1, AIRE, AKAP1, AKR7A2, ALAS1, ALDH1A3, ALDH6A1, ANAPC15, ANKH, ANKRD22, ANKRD63, ANP32E, APEH, APOA2, AQP5, ARF3, ARFGAP3, ARG2, ARHGEF16, ARMCX2, ARSA, ASH1L, ATP2A2, ATP2C2, ATP5F1E, ATP8A1, ATP8A2, ATXN10, AUH, AZGP1, B3GNT7, BAX, BCKDHA, BCL2, BCL2A1, BCL2L2, BCLAF3, BIRC5, BMP2K, BMP6, BUB3, C1QC, C2orf42, C5AR1, C9orf72, CABLES1, CAMK2D, CAPG, CAVIN1, CBX3, CBX5, CCDC150, CCKAR, CCL2, CCL7, CCN1, CCN5, CCND3, CD101, CD14, CD209, CD47, CD86, CD8A, CD9, CDC123, CDC42EP4, CDC5L, CDCA4, CDHR1, CDKN2A, CDT1, CEACAM20, CEP350, CFAP43, CHST2, CIAO2A, CKS1B, CLEC2B, CLIC4, CLTC, CMC2, CNTN3, CNTROB, COL11A1, COX6A1, CPLX3, CRIP2, CRTAP, CSRP2, CST1, CST7, CTNNBIP1, CTSS, CUL3, CXCL13, CYP2C9, CYP2E1, CYP4F11, DAB2, DCK, DCTD, DCUN1D4, DDX18, DDX27, DEAF1, DHX15, DLG4, DLX3, DNAJC15, DNASE1L3, DNASE2, DNMT3B, DOCK8, DR1, DROSHA, DSG2, DST, DTL, DYRK2, EHD4, EIF4G1, ENOSF1, EPPK1, EPS15, EREG, ETNK1, EXOG, EZR, FADS1, FAM149B1, FAM174B, FBXO46, FLNA, FLNC, FN1, FNBP1L, FOLR1, FZD4, G0S2, G3BP1, GAB2, GALNT11, GDF15, GFER, GFPT1, GLI3, GMNN, GNA13, GNG13, GOT2, GPKOW, GPM6A, GPR137B, GRINA, H2BC14, H2BC5, H4C14, H4C4, HBA2, HBS1L, HCN2, HCST, HDAC9, HELZ, HERC5, HEXIM1, HIBCH, HLA-DRB5, HMGB2, HMGN4, HMMR, HOMER1, HOXB9, HP1BP3, HS3ST6, HSF2, HSP90AB1, HSPA6, HTR2B, HTR5A, IDH1, IFI35, IFNA17, IFNGR1, IGF2BP3, IHH, IL12B, IL4R, IL6, IL7R, ILF3, ING3, ISG20, ISG20L2, ITGA2, ITGA6, ITPR3, JMJD7-PLA2G4B, KANK2, KANK4, KCNG1, KCTD13, KIAA0586, KIFAP3, KLF3, KLHDC3, KLHL9, KLK12, KMT2A, KRT18, KRT2, LAMTOR3, LARP7, LCK, LIN9, LMAN1, LMF2, LMO4, LRRC32, LRRC42, LSR, LY9, LYRM1, MAFF, MAGEA11, MAGEB2, MAGEC1, MAN1A1, MAP3K6, MAP4, MAPK1, MASP1, MAST4, MCEE, MCM8, MCOLN1, MIS18BP1, MKKS, MKRN1, MLLT11, MMP11, MMP14, MMP3, MMUT, MOAP1, MPPED2, MRPL3, MRPL44, MRPS31, MRTFB, MS4A1, MTCH2, MTFP1, MTMR1, MYH2, MYH9, MYL1, MYLIP, NACA, NCK2, NDRG1, NDUFS3, NEU1, NFKB2, NFKBIL1, NFKBIZ, NFYB, NIBAN1, NIT1, NIT2, NOLC1, NOTCH3, NRIP3, NTSR2, NUSAP1, OAZ2, ODF2, OGFOD1, OR10G4, OR2A12, OR56A1, ORAI3, OSBP, OVOL2, OXTR, P4HA1, PCNX1, PDCD4, PDE4B, PGAM2, PHIP, PHKG2, PIK3CB, PIK3R3, PITPNB, PKD2, PLAG1, PLAGL1, PLEK2, PLEKHB2, PLG, PLPP1, PMM2, POLDIP3, POLK, POLR2A, POU2F3, PPP2R1A, PPRC1, PRDX1, PRKCB, PRP4K, PRPF40A, PRRG1, PSIP1, PSMC1, PTK7, PTTG1, PTX3, PURB, RAB11A, RAB27B, RABIF, RAD51B, RAMP2, RBM8A, RELB, RFC3, RFX3, RIN2, RIPOR1, RIT1, RNASE2, RNF126, RNF41, RNMT, RNPS1, RPL14, RPL23, RPL29, RPS7, RRM2, RTCA, S100A3, S100A4, S100A6, SACS, SCAPER, SCN8A, SEC23B, SEC24A, SERINC5, SETD2, SETD5, SF3A2, SFXN5, SGSM3, SH3BGRL2, SHMT2, SIN3B, SKI, SLC12A4, SLC15A2, SLC24A3, SLC25A26, SLC26A4, SLC27A2, SLC34A2, SLC39A4, SLC39A7, SLC6A8, SLC7A2, SLTM, SMIM29, SNF8, SNRPG, SOBP, SORBS2, SPA17, SPINK5, SPN, SRD5A3, SSH3, SSR2, SSRP1, STAB1, STAT3, STAT5B, STAU1, STEAP3, STIL, STK39, STS, STX11, SYNCRIP, SYT1, TAAR1, TAC3, TAF5, TAF6L, TAT, TBC1D2B, TBC1D9, TCF20, TERF2IP, THOC3, THRB, TIAM1, TM7SF3, TMEM177, TMEM216, TMEM47, TMEM9B, TNFAIP3, TNFRSF10C, TNFRSF11A, TNFRSF1B, TNFRSF9, TNFSF14, TNRC18, TOP1, TOP2A, TOR3A, TOX3, TPD52, TPI1, TPP2, TPSB2, TRERF1, TRIM25, TRPC3, TRPC6, TRUB2, TSHZ2, TUBB2A, TUBB6, TXK, TXNIP, UACA, UBE2B, UBE2L6, UBE2N, UGT2B10, USP12, USP53, VASP, VAV3, VDR, VHL, VPS37B, VSTM2B, VWA8, WDR4, WDR6, XYLT2, YARS1, YPEL3, ZBTB18, ZFAND6, ZMYM6, ZNF235, ZNF318, ZNF492, ZNF560, ZNF830

Column: ADVS-8-2101458-s013.xlsx-S_Table_8_3_GSE21032-Unnamed_185
Caption: Supporting Table 8.3  Click here for additional data file
Genes (459): ABCA8, ABCC6, ABCG1, ACIN1, ACSF2, ACTG1, ADA, ADAM17, ADAMTS19, AFAP1, AGFG2, AKIRIN2, ALDOA, AMD1, ANO1, ANPEP, ANXA1, AP2S1, AP3B2, APLP2, APOB, AQP6, ARID1A, ARID5B, ASAH1, ATF2, ATP6V1B2, ATXN7L3B, B3GNT5, BARD1, BHLHE41, BICDL1, BLM, BMP2K, BRME1, BTBD3, C1QTNF4, C9, CAMKK2, CANX, CAP1, CARF, CAST, CBFB, CBX5, CCDC15, CCKBR, CCNE2, CCNYL1, CD24, CD27, CD38, CD47, CDC42EP4, CDC45, CDCA3, CDCA7L, CDK1, CDK13, CDK2AP2, CDK5R1, CDKN1A, CHAF1A, CHI3L1, CHMP4C, CHST4, CHST7, CILK1, CIMAP1B, CLGN, CMPK1, CNKSR2, CNN3, COCH, COG2, COG7, COL1A1, COQ3, COX6A1, CREB3, CRIPT, CRTAP, CUL2, CXCL2, CXCL9, CXCR4, CYP2E1, CYP3A5, DAP, DARS1, DAZAP2, DCP2, DCTN4, DCTPP1, DDAH1, DDX23, DHRS3, DHX58, DIP2A, DKK1, DLAT, DMP1, DMXL2, DPYD, DSCAM, DSG2, DTWD1, DUSP11, DUSP5, DUSP7, ECEL1, EED, EEF1E1, EGLN1, EIF2S3, EIF5A, EPHA2, ETFB, ETNK2, EVI2B, EXD2, EYA2, F2, F7, FANCD2, FANCL, FARP2, FARSB, FBXL17, FHIP1B, FMNL1, FOLR1, FOS, FOXJ3, GABPB2, GABRE, GADD45A, GALC, GALNT13, GATA4, GCAT, GCSH, GDF15, GEMIN2, GLRX2, GNL3L, GPATCH4, GPM6A, GPR50, GPX3, GRB14, GREB1, GSG1L, GSPT1, GTF2H3, GTSE1, GYPA, H2AZ2, H4C6, HBA1, HDHD5, HELLS, HES1, HLA-DQB1, HLA-E, HLA-F, HLTF, HMGB2, HTR2C, ID2, IFI30, IFNA21, IGFBPL1, IGL, IL10, IL12B, IL13, IL15, IL27RA, IMPA2, INPP4B, INSIG1, IRF2, IRF2BPL, ITIH4, IWS1, KANSL1, KCNK1, KCTD3, KDM6A, KIAA0319L, KIF14, KIF2B, KLC3, KLHL41, KMT2A, KPNA2, KRT14, KRT32, LAMC2, LAMP3, LAPTM4B, LASP1, LDLR, LEPROTL1, LGALS1, LIN7A, LITAF, LPXN, LRRC37A3, LRRC41, LYRM1, LYRM9, LYSMD2, MAF, MAN1A1, MAP2K4, MAPK10, MAPK1IP1L, MAPK3, MAT2A, MATN3, MED4, MEGF9, MEOX2, METTL14, METTL9, MGAT4A, MGP, MKNK2, MMGT1, MMS19, MMS22L, MORN5, MT1E, MUTYH, MXRA7, MYH10, MYLIP, MYOF, NACC2, NBEAL2, NCCRP1, NDST1, NDUFB5, NDUFB8, NDUFV2, NEDD4, NEK7, NHP2, NKAIN2, NLRP14, NMB, NMT1, NOSIP, NPC1, NPTXR, NPY1R, NR1H3, NR3C1, NR5A2, NT5DC3, NTAQ1, NTN3, NUP85, NXPH1, OGDHL, OPN1MW2, OPN3, OR2A1, OR5M1, OR8H2, OTUD4, OXSR1, P2RY1, PAFAH1B3, PAGE1, PARM1, PARP1, PAX8, PCGF5, PCYT1B, PDE6D, PDE7A, PDLIM4, PECAM1, PENK, PGF, PHF20, PICALM, PIGM, PKIB, PLAG1, PLAT, PLCB2, PLEKHA5, PLEKHG5, PLIN2, PLK1, PLLP, PLOD1, PLPBP, PLXNA1, POLE, POLE2, PON3, PPM1F, PPP1R14A, PPP1R9A, PPP2R1B, PPRC1, PRKD1, PRNP, PRORP, PRPF40A, PRTFDC1, PSMC2, PTGR1, PTK2, PTPRF, PTPRK, PTPRZ1, PUM3, PYROXD1, QPCT, RAB17, RABGGTB, RALGAPA1, RAP2C, RASA4, RASGRP1, RASSF4, RBFOX2, RDX, RELA, RENBP, RER1, REV3L, RFX5, RMDN3, RPL18, RPL31, RPS12, RPS21, RPS8, RRH, RRP9, RUNX1, SACK1B, SBNO2, SC5D, SCHIP1, SDCBP, SEC11C, SEMA4D, SERINC5, SERPINA6, SERPINB1, SERPIND1, SERPINF2, SI, SIGLEC5, SKAP2, SLC12A8, SLC16A1, SLC16A5, SLC23A2, SLC25A10, SLC25A22, SLC25A37, SLC27A2, SLC35D3, SLC38A10, SLC7A10, SLC9D1, SLIRP, SLIT1, SMIM8, SNAPC1, SNRPA1, SNX11, SP100, SP5, SPON1, SPZ1, SQLE, SRA1, SRCAP, SSR2, SSR3, ST6GAL1, STAT4, STAT5B, SULF1, SUMO1, SYN3, TAF4B, TAF5, TALDO1, TARDBP, TBX21, TCF7L1, TCIRG1, TDO2, TEFM, TERF2IP, TGFB1, TIE1, TJP2, TLE3, TMEM45A, TMEM80, TNFAIP8, TNFRSF19, TNFRSF1A, TNFRSF25, TNIP1, TOB1, TOP2A, TOPBP1, TP53INP2, TPM3, TRIB1, TRPC6, TSPAN14, TSPAN3, TSPAN8, TTC27, TTK, TTLL4, TUBA3C, TUBA4A, UBE2L6, UBE3A, UBL7, UPP1, UQCRB, URB2, USP18, UTF1, VAMP4, VPS39, WDR12, WDR24, WDR55, WEE1, WLS, YTHDC1, ZBTB11, ZBTB14, ZBTB18, ZFAND5, ZIM2, ZNF148, ZNF317, ZNF652, ZNF827, ZNF93, ZWILCH
